Paper: PMC12683513
Gene lists read by software from the paper's tables and supplementary files (Rummagene). Names were converted to human gene symbols, whatever the organism studied; row order is not kept.

Column: jbr-39-6-622-Supplementary.pdf-112-Unnamed_0
Genes (11): CDK2 JAK1 MAP3K14 BACE1 ABCC1 EGF FLT3 EGFR TYK2 CCR1 BIRC2
